Source: Rummagene, which extracts columns of genes from supplementary tables. Genes are given as human symbols even where the study used another organism, and not in the table's order.

Genes (19): CHMP1B, CHMP2A, CHMP2B, CHMP3, CHMP4A, CHMP4B, CHMP4C, CHMP5, CHMP6, CHMP7, MVB12B, TSG101, VPS28, VPS36, VPS37B, VPS37C, VPS37D, VPS4A, VPS4B
Column: 12935_2021_Article_2304.nxml--Complex
Caption: of main ESCRT subunits was screened from two databases: TCGA and GEO (Additional file **1**)  Expression of ESCRT subunits in normal brain tissues and glioma tissues from TCGA and GEO databasep-valueSTAM2MVB12ADownUpVPS25CHMP1AIST1

Genes (5): CHMP1A, IST1, MVB12A, STAM2, VPS25
Column: 12935_2021_Article_2304.nxml--Proteins

Paper: PMC8642909
